Paper: PMC7393869
Source: Rummagene, which extracts columns of genes from supplementary tables. Genes are given as human symbols even where the study used another organism, and not in the table's order.

Column: 12974_2020_1898_MOESM4_ESM.xlsx-Panreactive_UP-Genes
Caption: Since the previously defined A**1**  Additional file 4: Table S1
Genes (64): ACTB FAS MCL1 CD44 CPNE8 NFIL3 VIM HAVCR2 LGALS1 RHOJ CSF1 PLCE1 IFIH1 FCER1G PARP3 CTSS LAPTM5 IRF9 SH3BP2 RIGI GPX1 CH25H ATF3 CEBPB PLEK IFIT3 A2M OSMR PARP14 JUNB LGALS3 NFASC GAP43 RPS4X STAT2 ARHGDIB FLOT1 GPNMB B2M LGALS3BP STK3 SERPING1 LY86 RHOC MOBP GOLM1 STAT1 DST CEBPD CDKN1A CTSH PSME1 ZNFX1 CYB5R3 IQGAP1 HSPB1 AHNAK C3 STAT3 TIMP1 IFI44 GFAP UCP2 PARP9

Column: 12974_2020_1898_MOESM4_ESM.xlsx-Panreactive_DOWN-Genes
Caption: Since the previously defined A**1**  Additional file 4: Table S1
Genes (21): APLN HMGCS1 INSIG1 FZD2 SQLE GLRB NSDHL FUT9 IDI1 PTPRD ELOVL2 CDH10 TLCD1 PPARGC1A BBOX1 TTPA TIMP3 RAB30 AHCYL1 ARHGEF9 ACSS2

Column: 12974_2020_1898_MOESM4_ESM.xlsx-Acute_injury_UP-Genes
Caption: Since the previously defined A**1**  Additional file 4: Table S1
Genes (109): NIPSNAP3A PSMD11 REXO2 LAP3 AXL SNX10 ADIPOR1 PSMD2 DNAJC14 EIF2B3 SLC44A3 CPD RNF4 OTUD7B SNAP23 HINT1 WDSUB1 KARS1 CDK4 NLN GALNT2 FYN ESD TRIM21 UBE2F LSM4 YKT6 ARL4C IL33 DPH5 RER1 CCT2 NOL11 GBA1 IARS1 YWHAZ NFE2L2 MYCBP TFG SGCB CTSA DNTTIP2 DPH2 GABPA PUS7L DEDD ENOX2 CCT4 LAMP2 CALU GABARAP IBTK CFL1 ATP11A PRRC1 PPP4C PSMD9 TOR1AIP2 HAT1 USP14 SSR3 EIF2B2 DDOST LYN ANKRD49 CHMP7 EEF1E1 FARSB IPO5 PIH1D1 LGALS8 LSG1 PLIN2 RELA CDC42 MTMR9 SGPL1 MCFD2 ANXA5 BCL10 PACC1 LRRC58 SCAMP4 ARRDC4 TMEM65 MFSD1 NEDD1 XRCC6 GFPT2 PPP1R1A GSS PEX12 PPP6C INTS7 CCNG1 OTUD6B LRRC41 SLC41A2 IMP4 CYBRD1 RNF141 POLD4 RALB CD63 CARS1 CDC42SE1 SNX33 LRRC59 TMEM176B

Column: 12974_2020_1898_MOESM4_ESM.xlsx-Acute_injury_DOWN-Genes
Caption: Since the previously defined A**1**  Additional file 4: Table S1
Genes (79): PPM1B EP300 BAZ2A IGSF1 BRCC3 TSC22D1 VCL NIT1 ABR RCAN2 NUMB ACVR2B PDGFRB NCOR1 STAG2 RNF44 SYNE1 CNBP NCDN PRDM2 PTPRN2 CPSF6 KALRN GNAL YIPF4 CDK5 DMD OTUD5 CFAP263 LRP1B SMARCA2 HIVEP1 XPA ANGEL2 NRSN2 CLASP2 NTRK3 MAPK9 RBM26 WASF3 PIP5K1B THSD7A SLC40A1 SRPK2 LRRK2 PRELP CRIM1 CBX7 MSRB2 PYGO1 VEGFB THOC2 ASF1A SSBP3 SLC25A23 IRF2 PNPLA8 GPRASP1 KLHL3 PSD2 SAP30L PSPC1 RPA3 PTPRG TTC39B BMAL1 MYCBP2 MECP2 TBL1X TMEM107 NR2F2 NIPBL NR2C2 FUT8 PCM1 UBR1 ZBTB24 RORA CCN1

Column: 12974_2020_1898_MOESM4_ESM.xlsx-Chronic_neurodegeneration_UP-Genes
Caption: Since the previously defined A**1**  Additional file 4: Table S1
Genes (13): COBL PEX5L THBS4 KLC1 LAMA4 ESYT1 TSC22D1 CAPN3 CCN1 GATAD2B NR4A3 APP RUSC1

Column: 12974_2020_1898_MOESM4_ESM.xlsx-Chronic_neurodegeneration_DOWN-Genes
Caption: Since the previously defined A**1**  Additional file 4: Table S1
Genes (27): WDR17 GPR37L1 AGL DCK TMEM229A ARSK SENP8 IGDCC4 ACOT6 NAA30 KLHL32 SOX2 PATZ1 TMEM41B DR1 STT3B SOD2 HEATR3 TMEM185B INHBB PRRX1 S1PR1 TOM1L1 DIPK1C NFYC CD164 TRIB2
